Paper: PMC6921511
Source: Rummagene, which extracts columns of genes from supplementary tables. Genes are given as human symbols even where the study used another organism, and not in the table's order.

Column: 13054_2019_Article_2670.nxml--Gene_name
Caption: T2, separately in SS and SC. In CS, we analyzed the comparison T1 vs T**3**  Gene expression changes in inflammatory pathway, pattern recognition receptors, and DNA replicationBCL6CCR1CD55CEBPBCYP19A1EDNRBFCER1GFLOT1IL10RBIL17RAIL4RMAPK14NAIPNLRC4PPARGPTPN22RBPJRELS100A12S100A8S100A9SBNO2STAT3UBCVAMP3VNN1CLEC5ACLEC6AIRAK3TLR1TLR4TLR8DNAJA3FEN1GINS2HIST1H4IMCM2MCM3MCM5MCM7RRM1RUVBL1
Genes (42): SBNO2 MCM7 BCL6 CD55 NAIP IL10RB MCM3 CLEC6A CYP19A1 FEN1 TLR4 GINS2 STAT3 RUVBL1 RRM1 PTPN22 S100A8 MCM5 VNN1 VAMP3 REL S100A12 NLRC4 TLR1 MCM2 S100A9 CEBPB IL17RA MAPK14 H4C9 DNAJA3 IL4R CLEC5A PPARG RBPJ CCR1 TLR8 EDNRB FLOT1 IRAK3 FCER1G UBC

Column: 13054_2019_2670_MOESM8_ESM.xlsx-SS_logFC_pathway-external_gene_name
Caption: least 1 type of shock, and we found a total of 315 downregulated and 7**8**  Additional file 8. Gene expression trends of biological processes enriched only in SS patients. Extensive information of genes shown in Figure S3 is reported in this table. Data are normalized on T1, log2FoldChanges are shown
Genes (151): MMRN1 GP9 TLR3 FUT7 CD8A LDHA VAV1 AGL CD3E TIMP1 P2RY12 RNASE3 CD160 PHACTR2 ITPR2 SPN F5 PGK1 CD5 MYL12A MAP3K14 HLA-DRA DPP4 CD74 ILK WDR1 GM2A SERPINA1 DEFA4 GP5 PFKFB2 TUBA4A POU2F2 BTLA PDGFA GNAQ PLSCR1 RFTN1 CRTAM F8 IFNG SRGN RAC2 HLA-DQA2 ACTG1 KLRD1 MGAM SRF SELP DGKI PIK3CG HLA-DRB5 PROS1 AZU1 GNB1 P2RX1 APLP2 FERMT3 CD28 ARRB2 MAPK1 ACTB P2RY1 TLN1 PYGL STXBP3 LYZ EXO1 GYG1 CD46 DEFA3 QSOX1 HK3 LCK KLRK1 PLEK GK5 GLYCTK PHKA2 CTLA4 C1GALT1C1 CLEC1B ALDOA CLIC1 PGAM1 PDGFB FCER1G DHTKD1 SEMG1 ELANE NLRP1 CD3G PGM1 EXOSC6 HK2 DGKD PF4 CYB5R1 HLA-DQB1 FIBP GNA13 CD86 CEBPE TIMP3 PIK3CA HLA-DPB1 CARD11 THBS1 CXCL6 PFKFB3 HSPD1 GK IGLL5 CAMP ICOS HGF ACP5 GNA15 CTSG GAPDH BTN3A2 SYK CD27 SUSD4 LYN RHOG PDCD1 NCOR2 IL23R CD3D MAPK3 RHOA VAV3 CD247 ENO1 RBKS CD4 TMIGD2 YWHAZ PGM2 SERPINE1 GNLY PIK3CB KLRC4-KLRK1 MERTK BTN3A3 HLA-DPA1 PFKFB4 ADAMTS5 CD63 HLA-DRB1

Column: 13054_2019_2670_MOESM8_ESM.xlsx-SS_logFC_pathway-GeneID
Genes (149): GLYCTK BTN3A3 PIK3CG RHOG GNA15 CTSG VAV1 RBKS PFKFB3 GNAQ P2RX1 PGK1 ADAMTS5 P2RY12 SRGN C1GALT1C1 HLA-DQB1 SERPINE1 APLP2 RNASE3 BTLA HLA-DRB1 HGF IGLL5 PDCD1 HLA-DPB1 AZU1 CAMP TLR3 CD160 HLA-DPA1 PYGL ILK DGKD MMRN1 MAPK3 PLSCR1 POU2F2 DEFA4 TIMP3 PGAM1 LCK RFTN1 GP9 LDHA SPN SERPINA1 KLRK1 CD4 CD86 CD27 LYZ IL23R PFKFB2 ARRB2 CEBPE QSOX1 PROS1 GK5 ACP5 ICOS TLN1 HLA-DRA CD3G CD5 PGM1 HLA-DRB5 SYK CD3D PFKFB4 EXO1 MYL12A FIBP GAPDH SRF HSPD1 AGL WDR1 PHACTR2 HK3 PLEK DHTKD1 SUSD4 PF4 CLEC1B ITPR2 F5 ALDOA SEMG1 IFNG ELANE CD46 TIMP1 ACTB CD63 PDGFA GYG1 GNB1 FERMT3 YWHAZ PGM2 CD247 PIK3CB STXBP3 CD28 CLIC1 DEFA3 SELP PIK3CA RHOA TMIGD2 GM2A CD8A CXCL6 DPP4 CD74 ACTG1 CARD11 CYB5R1 ENO1 GP5 HK2 BTN3A2 VAV3 MGAM DGKI PDGFB GNLY MERTK GK FUT7 CTLA4 PHKA2 MAP3K14 TUBA4A HLA-DQA2 CRTAM KLRD1 P2RY1 RAC2 F8 LYN GNA13 CD3E EXOSC6 MAPK1 FCER1G NLRP1 THBS1
